Source: Rummagene, which extracts columns of genes from supplementary tables. Genes are given as human symbols even where the study used another organism, and not in the table's order.

Genes (26): AASDH, ATR, ATRX, CLDN24, DCLK2, EGFLAM, EGFR, FAT2, FGFR2, HSPA4L, IDH1, LECT2, MLH1, MSH2, MUC16, PCDHGA10, PCDHGA2, PTEN, SHROOM3, SPMIP2, TAS2R1, TERT, TP53, TRIO, UGT2B10, WWC2
Column: pone.0309536.s005.xlsx-S2_Table-Identified_driver_genes

Paper: PMC11361568
